Gene lists read by software from the paper's tables and supplementary files (Rummagene). Names were converted to human gene symbols, whatever the organism studied; row order is not kept.

Genes (252): OAS2, PABPC1, VDAC2, PNP, PYGB, ACTR3, PRKCSH, GPI, NONO, SLC25A6, HNRNPA1, NASP, U2AF2, COPA, AP2B1, RPLP2, EZR, OLA1, RAD23B, EEF2, SNRPD1, SDHA, PLIN3, CCT3, TRMT1, SF3A3, PDIA4, HNRNPH1, CAPZB, XRCC6, EIF2S3, COPB2, RAD23A, CCT6A, KRT9, EIF3C, TRIM28, SET, RHOA, GLUD1, RPL6, TPI1, RPL12, SOD1, DNM1L, LRPPRC, MATR3, DYNC1H1, EIF5A, JPT1, SUPT16H, UCHL3, FLNB, PSMC2, PSMA1, PCMT1, RPL7, EIF4A1, ENO1, PSMC1, HNRNPK, HNRNPR, PRKDC, PKM, PAICS, C1QBP, ALDH1A3, RPS5, CYRIB, LAMA3, DDX39B, EHD1, ACTA1, NSUN2, RTN4, AHNAK, EIF4G1, MYO1B, CALML3, CALR, CCT8, NAMPT, PSMD2, SLC7A8, EEF1D, TUBB, FUS, PFN1, SLC25A5, EGFR, CDV3, YBX3, SEPTIN9, SPTAN1, ZYX, NAP1L4, PGAM1, NOP56, RPL8, CNN3, VCL, PLS3, AARS1, CAND1, CORO1C, HSPH1, EPPK1, EIF3I, CTTN, CCT2, MYH9, CSTB, TKT, GMPS, PPA1, CTNNA1, ACTN4, CFL1, NUMA1, GSTP1, ANXA5, ARHGDIB, SLK, G3BP1, CANX, SERBP1, CAPN1, EEF1A1, LCP1, CSE1L, EIF2S2, RPL10, ADH5, PRDX1, EIF3B, HDGF, TPM3, UBE2N, BASP1, RPL27, KIF5B, HNRNPA2B1, FSCN1, EEF1B2, ITGB4, RPS7, TUBA1B, NACA, PLEC, RPLP1, CAV1, RPLP0, RPL10A, KPNB1, YBX1, COL17A1, PPIA, VDAC1, RAB7A, UBAP2L, NUCLEOLIN, EEF1G, LDHB, HSPD1, TRIM29, ARHGDIA, PSMA2, PYGL, RPL3, PGK1, VIM, YWHAE, MACROH2A1, TNC, GAPDH, F3, H2AC20, HSD17B10, KRT1, LGALS1, ARF1, PSMB5, ILF2, TARS1, XRCC5, EIF2S1, PGD, HSP90AA1, EIF4B, FASN, IFIT1, TWF1, RPS17, PDLIM1, NQO1, MVP, ECHS1, PCNA, CLTC, RAB1B, SND1, YWHAZ, RPL22, ISG15, PRDX5, P4HB, CACYBP, ACTG1, ARPC1B, CCT5, PDIA6, CLIC1, LDHA, TAGLN2, HMGB1, BTF3, RAP1GDS1, RPSA, RAN, HSPB1, HNRNPU, PTBP1, HLA-A, EIF3M, RPS24, PSMC4, DNMT1, ADK, EIF3G, PC, FUBP1, CAPG, AHSA1, GSN, RPS12, KRT7, PEBP1, PPP1R18, ITGA6, PTMA, FKBP4, DNAJA2, RARS1, FLNA, MARCKS, TOMM40, CAPRIN1, KPNA2, PPP2R1A, TGFBI, HNRNPM, NME1-NME2
Column: dddt-9-5511.nxml--Symbol
Caption: We first performed SILAC-based proteomics to evaluate the potential molecular targets of PLB in SCC**2**  Proteins downregulated by PLB in SCC25 cellsRAP1GDS1MARCKSKRT1ZYXKRT9BASP1PTMAPSMA1FUSYBX3EIF3GF3NSUN2ALDH1A3DNMT1TGFBIPPP2R1AGPINOP56COPAHIST2H2ACRHOARPLP0GSTP1PRDX1PCKIF5BSLC25A6ARHGDIBYBX1CDV3PCMT1PAICSXRCC5U2AF2PSMB5UCHL3EEF1A1ARHGDIAH2AFYAP2B1CCT3PDIA4ITGA6UBE2NSLC7A8UBAP2LCACYBPILF2HNRNPRPYGLPPP1R18DNAJA2MYO1BRPL6RPLP1RAB1BCTTNLRPPRCEHD1ECHS1GMPSCAND1AARSSNRPD1BTF3CORO1CHDGFRPL8SEPT9CSE1LHNRNPKARF1RPS7TOMM40SUPT16HFASNPEBP1RPSASF3A3NAMPTCAPRIN1ANXA8/ANXA8L1HN1GLUD1MVPOLA1VIMLDHBCAPN1HMGB1EIF3BCNN3FUBP1NACANME1-NME2VDAC1RARSSLKTWF1SND1EIF2S2DYNC1H1LAMA3EEF1B2RPL27GARSCSTBDNM1LHSPB1XRCC6RPS17G3BP1PPA1PKMCALRCCT5ACTR3C1QBPEIF2S3TARSMATR3EIF4BIFIT1PDIA6KPNA2PCNAEEF2RANCAPGEZRPSMC4EIF5ACAPZBKPNB1P4HBNQO1PLIN3RAD23APGAM1SLC25A5ADKNASPHNRNPA2B1HLA-ARAD23BPFN1FLNAENO1LGALS1PSMC2HNRNPMGSNHSD17B10PRDX5PNPRPL3TAGLN2EIF3MRPL10APPIAADH5AHNAKRPS24CAV1COPB2PGDPSMD2EIF4A1RPL7ISG15EPPK1FKBP4RPS5CTNNA1SETRPLP2HNRNPUARPC1BCFL1COL17A1PABPC1RPL10NUMA1CANXTRIM29HNRNPH1CLIC1SPTAN1HSP90AA1TUBA1BTUBBTPI1CALML3NCLVCLHSPD1HSPH1PRKCSHEIF2S1RPL12HNRNPA1LDHAFSCN1CCT2ACTA1OAS2PLS3SDHATKTAHSA1EIF4G1GAPDHPTBP1PYGBDDX39BNAP1L4EEF1DPDLIM1FLNBPSMC1PGK1CCT8TNCEIF3CVDAC2EEF1GSOD1EGFRRTN4FAM49BKRT7RPS12EIF3ITRMT1ACTG1ACTN4LCP1PRKDCSERBP1TRIM28CLTCCCT6AYWHAZRAB7APSMA2RPL22AKR1C1/AKR1C2ANXA5TPM3NONOYWHAEMYH9ITGB4PLEC

Paper: PMC4599573
